Source: Rummagene, which extracts columns of genes from supplementary tables. Genes are given as human symbols even where the study used another organism, and not in the table's order.

Genes (8): GYS1 PC IL1A IL6 IL2 PCK2 IL4 IL10
Column: mmc1.docx-1-Variable; mmc1.docx-2-Variable; mmc1.docx-3-Variable

Paper: PMC8267598
